Paper: PMC12315254
Gene lists read by software from the paper's tables and supplementary files (Rummagene). Names were converted to human gene symbols, whatever the organism studied; row order is not kept.

Column: JDI-16-1382-s003.docx-0-miRDB
Genes (10): ATP2A3, BCL2L1, CREB3L2, IGF2, MEF2D, NGFR, PPP2R1A, PRKACA, RASAL2, SLC9A1

Column: JDI-16-1382-s003.docx-0-TargetScan
Genes (10): BCL2L1, CREB1, CREB3L1, EFNA3, GLP1R, IGF2, MEF2D, PPP2R1A, PRKACA, SLC8A2

Column: JDI-16-1382-s003.docx-0-MR-MICROT
Genes (10): CREB1, CREB3L2, EFNA3, GYS1, IGF2, KSR2, MEF2D, NGFR, PRKACA, RASAL2
